Paper: PMC9684478
Source: Rummagene, which extracts columns of genes from supplementary tables. Genes are given as human symbols even where the study used another organism, and not in the table's order.

Column: 41467_2022_34784_MOESM5_ESM.xlsx-1_Canonical_ZF_scaffold-Unnamed_9; 41467_2022_34784_MOESM5_ESM.xlsx-2_ZF_scaffold_X1-Unnamed_9; 41467_2022_34784_MOESM5_ESM.xlsx-3_ZF_scaffold_AGKS-Unnamed_9; 41467_2022_34784_MOESM5_ESM.xlsx-4_ZF_scaffold_V2-Unnamed_9; 41467_2022_34784_MOESM5_ESM.xlsx-5_ZF_scaffold_V20-Unnamed_9
Caption: Although straightforward, the modular assembly approach that we used for constructing ZFs (Supplementary Data **3**)  Supplementary Data 3
Genes (6): GGCT, GLYAT, GUCY2C, ITGA2B, QPCT, TAT

Column: 41467_2022_34784_MOESM5_ESM.xlsx-1_Canonical_ZF_scaffold-Unnamed_11; 41467_2022_34784_MOESM5_ESM.xlsx-2_ZF_scaffold_X1-Unnamed_11; 41467_2022_34784_MOESM5_ESM.xlsx-3_ZF_scaffold_AGKS-Unnamed_11; 41467_2022_34784_MOESM5_ESM.xlsx-4_ZF_scaffold_V2-Unnamed_11; 41467_2022_34784_MOESM5_ESM.xlsx-5_ZF_scaffold_V20-Unnamed_11
Caption: Although straightforward, the modular assembly approach that we used for constructing ZFs (Supplementary Data **3**)  Supplementary Data 3
Genes (7): ATM, GGCT, GGT1, ITGA2B, TAT, ZBTB14, ZNF274

Column: 41467_2022_34784_MOESM3_ESM.xlsx-3_Mitochondrial_ZFs-Gene_target
Caption: on an Illumina MiSeq. Amplification primers containing Illumina forward and reverse adapters (Supplementary Data **1**)  Supplementary Data 1
Genes (10): MT-ATP8, MT-CO1, MT-CO2, MT-CYB, MT-ND1, MT-ND2, MT-ND4, MT-ND4L, MT-ND5, MT-ND6

Column: 41467_2022_34784_MOESM3_ESM.xlsx-4_Nuclear_ZFs-Amplicon
Caption: on an Illumina MiSeq. Amplification primers containing Illumina forward and reverse adapters (Supplementary Data **1**)  Supplementary Data 1
Genes (5): COL5A1, DCAF8L2, EMILIN2, HBB, TRAM1L1
